Gene lists read by software from the paper's tables and supplementary files (Rummagene). Names were converted to human gene symbols, whatever the organism studied; row order is not kept.

Genes (11): ATM, CDKN2A, HTR2A, BRCA1, RORB, BRCA2, CCND1, TP53, BMAL1, MYC, RORA
Column: 1471-2105-14-S1-S9.nxml--Similarity_score
Caption: In the first case we started from a gene, BCL**2**  Semantic similarity analysis of tested genesKnown AssociatedCDKN2AMYCTP53BRCA1BRCA2CCND1ATMRORARORBARNTLHTR2A

Paper: PMC3548692
